Paper: PMC9197544
Gene lists read by software from the paper's tables and supplementary files (Rummagene). Names were converted to human gene symbols, whatever the organism studied; row order is not kept.

Column: DataSheet1.docx-1-Table_S2_The_list_of_DE-miRNAs_and_DE-mRNAs_up-regulated_or_down-regulated_in_LUSC_1
Caption: Click here for additional data file
Genes (100): GART, TOPBP1, MSH2, CDCA7, GMPS, PCNA, GGH, LYPD3, TMEM106C, DLG5, CRABP2, SRPK1, STMN1, RNASEH2A, ATAD2, CHAF1A, RAE1, ADAM23, YEATS2, CHEK2, CENPF, DNM1L, NTS, RFC4, MRPL13, POLB, CDC20, H2AZ1, ZWINT, HPRT1, DSP, ADAM12, RRM2, UBE2C, IGFBP3, MCM4, BRCA1, DSC3, SLC2A1, UCHL1, CASK, FKBP4, CKS2, BMP7, CCNB2, KRT16, MTHFD2, RFC5, EZH2, SPP1, SHMT2, PCLAF, HMMR, MCM3, KIF23, AURKA, PRDX4, H2BC5, TFDP1, CHEK1, MYBL2, KIF11, BLM, PMAIP1, CCT2, CDC6, TPX2, RAD51, DTL, CCNA2, FOXM1, MKI67, SLC39A6, CHAF1B, NRCAM, MCM6, BUB1, CSE1L, HELLS, CENPE, PTHLH, CKAP2, PRKDC, PAK1, BCL11A, CBX3, CTHRC1, ABCC5, MTX2, PSMD14, SULF1, ACTL6A, MMP12, WDHD1, NUP155, HMGB2, VSNL1, DUS4L, NCAPG2, CCNB1

Column: DataSheet1.docx-1-Table_S2_The_list_of_DE-miRNAs_and_DE-mRNAs_up-regulated_or_down-regulated_in_LUSC_3
Caption: Click here for additional data file
Genes (169): TGFBR3, C7, LTBP2, FOLR1, GNG11, CLDN18, NR3C2, GYPC, HYAL1, HPGD, TEK, PIP5K1B, WFS1, CORO2B, MAL, SELENBP1, TSPAN13, LIMCH1, CAT, DLC1, MAMDC2, ARHGEF6, ADH1B, AQP1, EFEMP1, GRK5, F8, BTNL9, ABCA6, FBLN5, SLC39A8, FCER1A, CFD, ALDH3B1, LPL, EDNRB, CCDC69, PDK4, CYB5A, FMO5, PDE8B, ARHGEF17, SELP, ACVRL1, DACH1, FMO2, TMEM47, DAPK1, AKAP12, DAPK2, IL6ST, RGN, CRIP1, MUC1, STX11, SORBS2, ABCA3, ADAMTSL3, CSF3, MSLN, SLIT2, PDZRN3, RPS6KA2, ALOX5AP, ANXA11, DPT, ENPP4, ROR1, ANGPT1, ADCY4, MGLL, FOXF2, CYP4B1, STARD13, RGS5, TRAK2, RAMP3, ARHGEF10, CADM1, SOD3, VSIG4, GPD1L, PKIG, WIF1, NEDD9, PLLP, LMO3, ITGA8, NFIB, CLIC5, TLE2, RBPMS, SPTBN1, EMCN, JAM3, FABP4, ID4, NPR1, ARRB1, GATA6, S100A4, MFAP4, CRIP2, LMO7, RRAD, PON3, TGFBR2, PODXL, CYBRD1, AGR3, MYADM, SLC1A1, FGFR4, CD93, AQP4, CACNA2D2, SVEP1, SLC4A4, VGLL3, VSIG2, CAB39L, AKAP13, ABLIM3, SASH1, ABCA8, SLC16A5, MAOB, GSTM5, HSD17B6, KCNK3, CAV1, SCNN1B, ITM2A, MYH11, COX7A1, AOC3, GPM6B, FHL1, PTPRM, SDC4, FBLN1, ACADL, TBX2, TIMP3, CD34, CDKN1C, FAM107A, ME3, HLF, ADARB1, RHOBTB2, PDLIM3, LMO2, SMAD7, AOX1, PRELP, TIE1, EDNRA, C1orf116, TMEM125, STX2, SUSD2, AK1, STXBP1, DOCK4, SORBS1, FOXF1, GPX3, KLF9

Column: DataSheet1.docx-2-Tarbase
Caption: Click here for additional data file
Genes (761): UBE2J2, HAX1, CDKN2C, GINS2, HMOX1, DCAF13, F2RL1, MRPS14, UBE2C, DRAM1, NT5C, DNAJB9, HNRNPH3, TP53, AKT1, ZNG1A, PDLIM1, WEE1, RAB8A, GABARAPL1, TMSB4X, RNF168, EIF4E2, DEXI, PARL, DNM1L, SDHB, PTPN20, YAP1, GTF2H1, DNAJC7, KIFC1, CKS1B, PCBD1, IPO5, CRELD2, DNAJC9, MAD1L1, LRRC8D, EIF3B, XYLT2, KCNJ10, SERPINE2, GRB10, CHAC1, LRP10, STIMATE, MYBL1, TTK, HMGB2, ATF3, LIPH, SQSTM1, RPRD1B, RMI1, VBP1, MKI67, PBK, RPL37A, BUB1B, PSMD13, PSME2, DLGAP5, ATAD2, CHURC1, LYPLA2, MTIF2, ATF4, RFXANK, POLA2, INSIG2, VPS16, NGDN, PAK2, KIF11, WRAP53, RAN, AURKB, TRIM16, SDC4, SUMO3, PLK2, TIMM10, SUPT16H, DYNLRB1, ESRP1, SHCBP1, CENPM, MT1H, OIP5, GINS1, CHN1, HPF1, CCNB2, PJA1, DCPS, TAPBPL, DMBT1, MRPL4, SERPIND1, CENPU, ZNF212, RPS19BP1, CFH, ZWINT, NEIL3, GMNN, FN3KRP, SCRN1, REEP4, CCNJ, GTF3A, YTHDF1, KRT16, DDIT3, PTPRM, MNS1, CEP55, POLQ, CEBPB, BAG6, EPCAM, NUPR1, SLC6A9, BNIP3L, ACYP1, KIF15, RBM17, RRAGD, BICC1, CSNK1A1, TRIB3, SLC25A1, HRAS, MCM2, ZNF48, RELN, FANCI, NRN1, KLC1, RPL26L1, EWSR1, CYTH2, ASCC2, PIGC, DTL, RASSF1, MGAT4B, NMU, ECSIT, HINT2, IER5, TMEM41B, TDRD7, MOXD1, CLN6, PSMD8, MCM7, TBC1D7, MARF1, ADPGK, MCM5, RAD51AP1, VIM, ZNF382, MGAT4A, TMEM106C, TERF2IP, PARPBP, DESI2, NCAPH, FGFR1, CEP57, GCHFR, CLTC, XPO5, HELLS, SRPRA, DUS1L, SEH1L, HSPA8, FOXM1, CDC45, NDC1, KIF18B, GINS4, ACAD8, IRGC, POLE4, LTA4H, YLPM1, TAS2R39, KYAT3, DNMT1, SYNPR, MOCOS, EEIG1, TSPYL4, AREG, CDK1, ANXA3, CDCA3, PHF5A, TMEM51, LSM2, TIMP2, GABRD, PDRG1, TRIB1, PSAT1, CEBPG, DNAJC13, RPF2, PIH1D1, CALM1, RACGAP1, TRIP13, HOXC8, GAR1, PARK7, TIAL1, CPE, ARHGAP19, POLR2I, PAM, HMGB3, PRC1, ANG, SFXN4, ADAT1, PNMA1, SELENOH, THAP10, ZXDC, ORMDL1, ELOVL5, ALG9, NNMT, TACC3, AURKA, CDC123, GLOD4, ARHGDIA, STC2, YWHAH, RAB11A, CBX6, ACTR3, CXCL1, TOP2A, DONSON, STOML2, ZNF428, XPC, TDP1, RAB35, MRPS33, STMN1, IVNS1ABP, PKN1, ERCC6L, SNAI2, SHMT2, PSMG4, ORC6, LETM2, PLAAT3, TIMM8A, NECAP1, BUD31, LYN, PKMYT1, SETD3, PTTG1, CHMP1B, HSPA13, LHX2, ATL3, PICALM, MAPRE3, HOPX, CDCA8, CTTN, TIMM9, NT5DC2, CCPG1, RRM1, NDRG3, CDC25C, CRLF3, ELMO2, PODXL, ZEB1, MKNK2, PDCL, FGF13, MICAL2, MRPS23, ERBB3, CDT1, KPNA2, PLXDC2, ESRRG, EIF4A1, NDST1, TRAM1, CUZD1, CDKN3, DUSP22, PLK1, NOPCHAP1, CCN1, ARHGAP29, PFN2, RNF181, YPEL1, HSD17B7, LSM5, KDELR3, RPA2, SLC1A5, RNF220, DSN1, AAGAB, FEN1, CDC20, TNFAIP8, FKBP9, SMYD2, BIRC3, CREB1, MYL6, EXO1, ITPK1, APTX, SEMA7A, RNF114, SPG11, KLK2, RAD21, CRYZ, SLC4A4, CHAF1A, ZNF638, FXN, NDUFA10, PREP, TOR1AIP2, BAIAP2L1, MT1B, BIRC5, NCAPG2, SRC, IRF4, SMC4, RAB5C, RFC4, MVK, GANAB, STX6, SLC12A7, YKT6, HNRNPA0, PHF10, BTG3, YWHAB, CYB5A, MT1X, MAZ, RPS6KB2, NPTN, KIFAP3, NCOR2, MYBL2, BEX4, PARP2, TARBP2, CHAF1B, UBXN1, SLC12A1, CCNB1, CBLL2, HMMR, PIMREG, RNASEH2A, UBE2D3, TDG, RBBP8, KIF14, ENTPD3, BDNF, ZFAND3, NUSAP1, PSAP, TCEAL4, ALDH2, LTF, COXFA4, TMEM39B, VASN, PRIM1, PRMT1, GPRC5A, YRDC, BOD1, DUSP14, MT2A, WDR49, TIMCC, SLC31A1, PRELID1, ZMYM2, ALG5, TUBB, TOMM22, SLC7A11, CMKLR1, CLSTN1, SLC9D1, KAT2B, MED13, APOBEC3B, MELK, CAPZA2, COBLL1, CHEK1, STIL, VPS37C, FSHR, ADORA2B, SLC14A1, MTHFD2, CHMP2B, SH3PXD2B, DEPDC1, SENP2, MICOS13, THYN1, NUP62CL, CKLF, METTL5, TEDC2, CDC25A, AAMP, VTI1B, PDE6C, CDC23, KLHDC10, SAV1, CHCHD3, GPNMB, SEPHS2, TTLL7, GPSM2, KCNT2, NDC80, XCL2, DIO3, TFG, HIBCH, ANAPC15, OCIAD2, MINDY2, WSB2, TUSC1, CDK2AP2, RPL15, IDH2, MRPS17, PTPRK, TPX2, EPRS1, TK1, GTF3C6, CENPE, LRIG1, GXYLT1, SERPINA3, CDC6, POLE2, RAB31, MALL, SLC1A4, RFC2, MRPL23, GGH, FANCG, CTSV, PSMG1, HABP4, LGALS3BP, KLF11, SMCO4, PHLDB2, WIPI1, ANKRD52, SCN5A, TRAK2, PABPC4, KIF4A, SNW1, KIF2C, TIPIN, GLRX5, UBE2S, TMPRSS2, UCHL3, MDC1, ACD, TNFAIP1, MTIF3, CEMIP2, TRAIP, CLDN1, PCNA, PTPRR, PRPS1, IGBP1, TMEM140, LIG1, LRP3, HJURP, RAD51C, PRSS23, LPAR4, CCNA2, CKS2, R3HCC1, ACP6, EZH2, CIRBP, NAE1, PTEN, RFC5, P3H2, POLD3, VEGFA, UGP2, TTC3, NPEPPS, ASF1B, PHF11, TIPRL, ECT2, IL17RB, CCNA1, C5orf22, NABP2, RARS1, GRSF1, DDB1, SIAH2, PRELID3B, NFKB1, CCNG1, DCBLD2, ALDH9A1, BLCAP, PTP4A2, GIPC1, NUDT1, MNAT1, PCK2, CCNE2, NCAPD2, XBP1, NDUFA5, RNF170, AKAP9, PWP2, SPDL1, CBR3, BCL2, PYGB, TFAP2C, IL6, NXF1, LYPD6B, PSMD2, SULT1A2, FEM1B, THBS1, FOS, LONP1, DDX47, AREL1, BCCIP, NCOA4, JUP, PSMB8, OR2M5, POLR2B, SPAG5, S100P, ATP2C2, RNF167, RECQL4, SPTBN1, PSRC1, LARP6, AGK, B4GALT4, MRPS7, SMTN, UPP1, MAP7D1, KCMF1, HCAR2, FERMT2, GPAT4, ROCK1, ZNF827, LRPAP1, KIF20A, CACYBP, MT1F, SMC2, C5orf15, GTPBP2, MLST8, CCDC15, GGNBP2, DHRS3, EIF3E, E2F1, PEA15, MED1, FBN1, MIS18A, NOS3, CCND1, RRM2, HSPA9, PSMD7, IFI35, SLC3A2, ADISSP, NEFH, ZNG1E, MYO19, LSM6, PTPRJ, YES1, CDC25B, IL11, SCML2, EXOSC8, TNIP2, SPAG1, PCDHA6, RAD51, INO80C, PDE5A, RAB1A, PSMD1, CHEK2, RPA3, ACBD5, LIPK, KIF13B, CAMTA1, SP4, DENR, STXBP3, SHISA2, RTN3, OSBPL1A, AICDA, ANP32E, VDAC2, AZIN1, GBP2, RIDA, CAVIN1, NEU1, THAP12, ATP9A, SMPD4, TROAP, ZBED1, NQO1, WARS1, AHNAK, ESPL1, ASNS, EED, CTSO, FBXO5, OPTN, SERPINE1, C9orf78, CHMP5, AXL, KLHL2, E2F5, INSIG1, EIF4EBP1, DLG4, UBE2T, DENND1A, ARPC5L, FKBP1A, CEP20, TP53BP1, MCM10, RNF144A, GGCT, TCEA1, PWP1, CDV3, CHMP2A, MCM6, OR13C4, SLC25A4, RAB15, ATRX, DPM1, NIBAN1, SEC11C, NUCB2, SPC25, RBX1, TPD52L1, TRAPPC2L, ATXN10, KEAP1, PHGDH, WASHC3, GLIS3, NUP37, MT1HL1, TRA2B, CBX1, TMEM126A, MTA2, CCN2, DCAF6, CTSC, SKP2, RRAGA, IFI27L1, ATP5F1C, KNTC1, BRCA1, RNF169, HECTD3, MAP2K1, NCAPG, NELFB, CARS1, MRPL47, RNF182, SLC25A15, MICALL1, TBCE, GTF2A2, ASPM, MCM3, COPS5, NR4A2, BLVRA

Column: DataSheet1.docx-2-miRTarBase
Caption: Click here for additional data file
Genes (178): NIPA2, SLC38A1, RFX7, LCOR, PTPRM, TAF11, SLC39A14, MAP3K9, ABCF1, RAB11FIP1, EZR, LMNA, MGLL, PANK1, ETF1, CDK1, SRD5A1, SERTAD2, KCNJ10, MED13, GUCD1, TMEM201, AFF1, SQLE, NSF, LRRC59, PHF8, IFT54, IL24, NDUFB2, RBBP4, AR, MDH2, SARAF, BCL6, CENPF, PHF12, KCTD20, TMEM123, F2RL2, E2F1, NCAPG, CZIB, COXFA4, ERBB3, B4GALT6, ENPP4, EGLN2, PRKCE, DMXL2, TNFSF8, SMAD2, INPPL1, ZEB1, TCF20, PAIP2B, LRRK2, NEK9, SPDL1, MARCKS, CFAP65, BCL2, BAMBI, ETNK1, TM9SF2, SMAD4, CILK1, SATB2, RNF217, SLC41A1, GM2A, SMNDC1, AFF4, BORCS5, CREB1, LYSMD3, NUFIP2, ACTRT3, PICALM, NOTCH2, SLC5A12, NUDT21, PHC2, LRRTM4, YY1, KCTD16, MRPL44, EID2B, YES1, B4GALT5, SLC25A25, PARD6B, PIP4P1, PRRG4, E2F5, HMGB1, PTEN, VEGFA, AMOT, BPNT2, NOX5, RTN3, PRR15, ACP1, IFTAP, PRLR, CPEB3, SHISA6, XPOT, MAML2, MAPK14, PRDX2, TXNL1, ZSWIM5, XPR1, UVRAG, IPO7, ANGPTL7, SMAD1, TOLLIP, PLAGL2, RAP2B, ERBB2, STK38L, CCNJ, GNAS, VPS52, TP73, DNAJA1, CUL5, MED1, TEX35, ESRRG, RUNX2, LRP1, LPCAT1, CCN1, MMD, TMSB4X, ACSL1, BDP1, RAN, MAOA, CLIP1, ZEB2, ACSL4, SRC, SERINC3, CDK6, IL32, PTPRJ, PHLPP2, UBE2Z, YEATS2, ITGA5, NFAT5, JMJD1C, HSPA8, VAMP1, ZNF585B, SLC7A2, HMGB3, YWHAH, GOT1, SMIM13, DHCR24, HOXA11, CCN2, BCL9L, LAMC1, RGS6, LYN, KLHL5, VTI1A, XTBD1, NPRL3, TMEM239, PLCXD2

Column: DataSheet1.docx-3-Table_S4_Pearson_s_correlation_analysis_of_miRNA-mRNA_networks_in_TCGA-LUSC_1
Caption: Click here for additional data file
Genes (5): PTPRM, GPD1L, FOXF2, PDK4, UBE2C
